Paper: PMC9086776
Gene lists read by software from the paper's tables and supplementary files (Rummagene). Names were converted to human gene symbols, whatever the organism studied; row order is not kept.

Column: fimmu-13-845093.nxml--Genes
Caption: risk regression analysis on 196 IRGs and acquired 23 genes (p < 0.05) ( **Table 1**)  Results of univariate Cox proportional risk regression analysis of 196 IRGs (P<0.05)TSLPS100BSOCS3TP63ANO6FREM1NPR3IL33TACR1JUNSTAT5ASERPING1NGFRHMGB3LIFRRBP4VIMRGS2CCL23ICAM2C3SEMA3GTCF7L2
Genes (23): ANO6 C3 CCL23 FREM1 HMGB3 ICAM2 IL33 JUN LIFR NGFR NPR3 RBP4 RGS2 S100B SEMA3G SERPING1 SOCS3 STAT5A TACR1 TCF7L2 TP63 TSLP VIM
